Paper: PMC8918795
Gene lists read by software from the paper's tables and supplementary files (Rummagene). Names were converted to human gene symbols, whatever the organism studied; row order is not kept.

Column: Table4.XLSX-Sheet1-Title_Exploring_the_Mechanism_of_Feilike_Mixture_in_the_Treatment_of_Pneumonia_Based_on_Network_Pharmacology_and_Experimental_Verification_Authors_Junqin_Peng_et_al
Caption: Click here for additional data file
Genes (1071): NPHS1 NHP2 CD27 LAMP1 SGCG PKD1 CRIPTO UNC5C BEAN1 LMO2 ODAD3 SRP54 NIPBL NCF2 LYZ RAB35 CALCA OMP SDC1 THPO DZIP1L KIAA0586 CSF3R FAS CHAT IL7R ANK2 IFNA1 TAP2 PIGN CRHBP IL10RA SOD2 ARG1 KDM4C PKHD1 TLR1 CCR8 MMP3 PPIG TH SERPINH1 RSPH4A TRAF6 VTN CD19 TGFBI IL9 DNAH1 BMP4 CXCL5 STK32C PIK3CG PNP CD1A CFI FKTN IVNS1ABP ABCA1 PSEN1 KCNIP1 UNG OFD1 GALC CPLANE1 FGF8 CD38 IL16 CD276 IL6ST FGF2 IGFBP5 KMT2D LRRC8A IL21 FGF7 CASP1 NCKAP1L DOP1A PRKAR1B TSLP IL23A MUC1 FER CD4 DSP TLR2 HDAC9 STAG2 CLCN6 DLD COL4A5 RASGRP1 ARID1B PAFAH1B1 LEP PLCG2 AIMP2 JAK1 YWHAE BSG LTA DNAAF3 GZMB MUC5B IGH SLC27A5 GNS ARCN1 LIF DRC4 CCL26 FAM13A GATA6 SIRT1 CCL20 VPS29 AGTR1 HSPG2 SELL CCL3 TBC1D5 GNPTAB LBP FCHO1 IL10 MCL1 IRF3 DEFA1 MT-CO2 GBA1 TUBA1A NPC1 PDGFB WDR45 RALGAPA1 SAA4 NME4 TAF6 DHFR CCR1 ELF4 PDCD1 TNFSF12 DEFB4A CREB1 PIH1D2 CCL24 FCAR DCTN4 FCRL6 ATP12A LPO RAB7B MAP3K7 DNAAF19 SLC9A6 BIRC3 BCL2 LAMTOR2 C5AR1 CGAS LEMD3 SCNN1G FGFR1 HDAC2 COL2A1 ZNHIT3 IDO1 ROS1 TBC1D24 HTRA1 FASLG LCN2 DNAAF1 SLC6A3 EPM2A JUN POLDIP2 MAPK1 ZNF627 LY75 OLR1 IGF1 TNFRSF1B TNFSF13B IFITM3 SPEF2 CCL17 IRF7 VDR DCLRE1C IL1R2 PRKCD CCL11 CARD9 RTEL1 UQCRC1 SMARCD2 SMPD1 CTSG ITGB2 VCP NLRP3 PEPD PARP9 WDR91 CCL21 DNMT3B CTLA4 ITGAL IK PPARA EPHX1 CXCR2 HSPA8 PANK2 MMP8 SNAPIN LCK PTPN11 RPS27A ODAD1 UBAC1 ATP13A2 AGER COL1A2 HPS1 EFEMP2 CTSD EXOSC10 HSPE1 PRNP DNAI2 IKBKG MECP2 B3GALT4 LPAR1 PHKA2 LRBA PMM2 IL33R NAGLU SPPL2C PPARG PPBP MED12 DNAH5 NECTIN1 TBX4 PDHB TFPI CDON IRAK3 HDAC8 SMAD3 HBG2 CYCS CXCR3 FLOT1 ADA KDM6A TP63 SOCS3 CD55 ALG14 OXA1L TBX22 DNAAF4 CARMIL2 CANX TMPRSS13 CSF2RA WDR26 KNSTRN BCHE G6PD VCAM1 TLR10 CASP8 SRC PARP1 CCNO IFNA2 PGM3 VDAC1 CD34 S100A8 DRC2 MTHFS CCL22 CFAP298 CDH2 NCF1 HMGB1 CDC42 IL4 RNASE3 MAN2B1 ARF1 IGHMBP2 TYK2 PTCH1 CCR5 RIGI NTRK1 IL22 CCL16 GRHL3 ADM SCNN1A DISP1 PPP3CA NOP10 KIF1A IGFBP3 RFXANK SETBP1 CFP IGF2R HLA-A MAPK14 RARA APP ICMT PRF1 ELMOD2 MT-ND1 F2R RAC1 GAA C2 IL17F DNAI1 SELPLG PLG ABCG1 PDE4B RAB9B EPG5 MALT1 EP300 CCR6 NFKB1 CDCA7L MYDGF SFTPD PINK1 LDLR TCF3 ACTB HGF NCS1 SLC26A2 PAX9 ITGA4 SPARC TGIF1 CFAP410 TUBB HAVCR1 PIGR TBCD ACTC1 PTCD3 IL11 TREM1 CCDC39 DLAT PLAUR NEU1 MBL2 CEL F3 TERF1 PTPRC THBD ARMS2 MSX1 PI3 PDGFA LMAN1 TNFRSF1A TNFRSF13C SREBF1 FIP1L1 F5 CAMP FGF10 DNAH7 S100A9 S100A4 TTC7A SAMD9 TAP1 HP TNFRSF11A DNAAF5 NKX2-5 RAD21 SFTPA1 SSB TAF1 PDE4A HLA-B BPI DNAH11 FGFR3 ACADVL IRF8 MRC1 BLNK TLR5 ARSD SLPI CXCL2 NODAL TICAM1 WDR19 SH2D1A TGFB1 STAT5B ZIC2 CXCR1 SARS1 SIX3 HGSNAT DNTT C4BPA SERPINC1 VAPA THBS1 LOC102723407 CFAP298-TCP10L VWF IL12A IKZF1 PTAFR ABCA3 NOS1 PRL IRAK1 GATA4 HIC1 SYK SMC1A PLAU MMP9 COL1A1 PLA2G6 ICOSLG DNAH8 DEFB103B AFF4 CCR9 REG3A HARS1 HMOX1 CD1C CR1 GSTT1 AQP5 IL7 GUSB IL1A DNAJB13 SPECC1 SP140 WIPF1 CCR2 TCIRG1 SFTPA2 DCC RAB1A APBB1 IFT140 IGF2 NCF4 DUOX1 CD81 ABCB7 CIITA LTBP3 HYDIN SIGLEC5 CFHR2 TRPV1 SEC22B B2M CCR4 ATP11A MAP2 OSM PTX3 RAB6A TBK1 AMBP PARN SPP1 PLEK MS4A1 HSPD1 APOH CR2 G3BP1 CCR3 NOD2 THY1 SH3KBP1 LOX BTK ENTREP2 RAB5A TRAF3 IL2RB DNAAF11 ASCL1 CITED2 SETD2 LAMC2 AP3B1 CFTR MED1 CCL8 LGALS9 CRK CHD7 RELA IL6 LAMB3 LTBR INS GNE EGFR C4B CD14 MIP MAGT1 PLAT MAPT SRPRA IKBKB CAV1 RNF168 GSTM1 MID1 DOCK8 SLC11A1 MARCO RPGR FOXN1 CXCL1 STAT1 UNC119 GLB1 EFL1 MAPK3 SLC35C1 ELANE TERT BAX FCN3 ANGPT1 MSH5 UCP3 CDH5 VIM PYCR1 CLEC1A MTM1 SELE CRP AHR IL17A CTSB MSH2 IL12B CXCL9 FOXE1 ANXA5 TGFB3 LIG4 ICAM1 ALOX5 WDR1 KITLG ADCY10 CHI3L1 MED25 RNF19A TNFSF11 RAG1 F2 NGF CSF1 NTF3 FCN2 HPR LOXL2 DPP9 ALB MUC2 CHPT1 TBX5 ADAM17 TIMP1 ATM NRP1 FOXF1 TTN HLA-C SGSH FN1 TBX20 OCRL KLHDC7B APOA1 SPECC1L FBLN5 CDH1 SHH GLI2 ENO1 IL13RA2 MMP12 AGTR2 IL1RN NBN FGF21 NLRC4 EGR1 DDR1 BRCA1 MYH7 TTR EDN1 SMAD7 KRAS TIRAP ANXA2 CD1B DNAAF6 CARD14 ABCF1 DRC1 PDHA1 CYBC1 HAX1 CD209 CORO1A A2M CD70 DYNC2H1 PSMB8 CCR7 FCGR3A NFKBIA G6PC3 REN TLR4 AKT1 PECAM1 MUC5AC PKD2 EEF1A1 CD247 RPSA CSF3 TGFB2 CD1D CYBA SNCA TLL1 C1QA LTF RAB33B FCGR2A IL1RAPL2 TOLLIP FLNA BLM ZMYND10 NEDD4 FANCF CSPP1 SERPINE1 CSF2 CLASP1 PROCR FMO3 MIF SERPINA1 HIF1A ARPC1B NSMCE3 SMAD4 FA2H DECR1 VAX1 PURA HFE DHPS LEPR TRPV4 CYP2E1 GAS2L2 ELP1 SFTPB IL21R TNNI3 ALMS1 AHSA1 NPC2 NSD2 STK36 IL3 SOD1 ITGAM LRRC56 IL13 PMS2 GAS1 HLA-DPB1 CLPTM1L NSD1 TNFRSF13B COL3A1 CP PDGFRB DHX30 MYD88 ATN1 USB1 NOX4 NADK2 PML IGLL1 CD1E GSN IL2 KCNJ6 NKX2-1 SLC25A24 SLC11A2 TAC1 RAP1A HSPB1 NOS2 NME8 ASAH1 F9 IL33 NAMPT ACTA1 AK2 IL36G ATRIP PMPCA P2RX7 CCND1 CLCA4 DEFB1 FERMT3 CD69 CREG1 DUOX2 TMPPE TLR6 CD40 UBB NHLRC1 TIMM8A HLA-DRB1 RAC2 CD79B PLA2G1B NFE2L2 HSPA5 ANG FOXP3 CYP2D6 ENPP2 STAT3 SERPINA3 TNF ACADL SCNN1B ACE CCN4 S100A1 OXT RYR1 ODAD4 TNNT2 BMX FHIT PLCB3 POMC APOE LY96 CREBBP CSF2RB PTEN NAGA CYBB CXCL8 CD79A C4A MMP7 CD80 CX3CL1 RPL4 MT-CYB IL13RA1 CD68 CMA1 ANGPT2 GREM1 TK2 CCN2 CD3E MYLK IFNA13 NFKB2 TREX1 TLR9 ACP5 GZMA CCL4 PRTN3 IL17RA DLL1 PADI4 FCGR3B STN1 IRF6 DCTN1 CXCL12 ILK AGT MB SRP19 RSPH1 ABCB1 IL18 ZBTB24 FURIN ITK CLEC7A CPN1 IL5 IL5RA ATP4A SBDS STX1A RSPH3 CHUK RHOA UMPS IL15 CTNNB1 ADAM33 NHLH1 WAS SFTPC CXCR4 MYH6 IFIH1 SLC35A1 IFNB1 PLOD1 KPTN CLEC4E MMP1 GABPA TLR3 ORC6 TNFRSF8 HRH2 BDNF CD52 CFB CXCL10 PIK3CD FCN1 ASZ1 STAT6 CFAP300 PTGS2 NR2F2 SCGB1A1 P4HTM RPL22 HLA-DQB1 COL4A6 HLA-DQA1 SNAI1 STING1 EPRS1 JAGN1 IL4R MUS81 SELENON SMN1 CD86 TGFBR1 EMG1 GFI1 NHEJ1 MMP2 IRF5 CARD11 TTC14 EXTL3 PMVK TFG SERPINF2 TRIM21 CD3D TBX1 FLNC MDC1 MYH2 CACNA1C IRAK4 CCL7 INPP5E ELN MTHFD1 NLRP12 ICOS IL2RG TF C1QBP KRT10 GBF1 BMP6 GJA1 MCIDAS STAR MASP2 EGF H2AC18 MVK IFNGR1 SMAD2 CYP1A1 S100A12 GPT RSPH9 CYLD TENM2 CASP6 PIK3C2A IL2RA COPA ADK CCL2 AR CD274 IL6R PF4 MPO MMP14 CCL19 RAB1B CRLF1 CFH LGALS3 NEB CD40LG DNAAF2 SARS2 TXN TNC IL12RB1 BPIFA1 CASP3 IFNAR2 ANKLE1 RAD51 NPPA SLC26A11 POSTN IL1R1 WRAP53 CST3 AICDA STIM1 ITGB3 SOD3 TLR7 FKRP HSPA2 ITGB1 ORAI1 ACE2 TINF2 ODAD2 TMPRSS2 IL1B C3 IRF9 PLP1 BRD4 RAB7A NOS3 CD8A KLF4 KMT2A LRP12 DPP4 PIK3R1 CD248 C5 RAG2 HAVCR2 PKP1 ZAP70 DUSP1 RAB8A IFNG SP110 YARS1 POLA1 SLC17A5 NPPB RIF1 GRP KRT18 AVP NFIX CAT OSTM1 DNAJC21 BCL11A MAPK8 MDM2 LAMA3 GAPDH GSTP1 GRAP2 FBN1 CYP19A1 DKC1 CCL5 DNAL1 SPAG1 XIAP RNF125 CSN1S1 DDR2 LONP1 SERPINB1 JAK3 NOD1 TECPR2 POLR1C CCL18 COL11A2 VEGFA CCDC40 LACTB ACKR3 ADRB2 TP53 BTBD8 FOXH1 CYP21A2 RANBP2 QRSL1

Column: Table4.XLSX-Sheet1-Unnamed_3
Caption: Click here for additional data file
Genes (235): NFKB1 IL1B MYLK CCL8 GRAP2 CCL7 TNF ALB IL5 FER TERT MBL2 HMGB1 RYR1 PF4 ANGPT1 STAT3 CCDC39 FOXP3 DNAAF3 CD81 SFTPA2 NIPBL VEGFA CXCR3 TLR4 CFB ACP5 CCL24 DNAAF4 TNFRSF1A ITGB2 TNFRSF13B DNAAF19 POMC CHD7 NME8 MT-CO2 IL17A IFNG NPC2 SLC9A6 ADRB2 DRC4 CD19 SFTPB DNMT3B CXCL8 MUC2 LIG4 CAV1 DNAAF11 IL1A DNAH1 DNAI1 IL1R1 RNF19A RSPH3 PPARG AGT SERPINE1 BTBD8 ODAD2 DNAAF5 RPGR MYD88 IL22 IL1RN SPAG1 LRRC56 IL6 ELANE IL10 TREM1 DHFR IRF8 DNAH11 CXCL5 CCL20 SIRT1 SFTPC RNF125 POLDIP2 CYBB HYDIN CCR1 CXCR2 REG3A DNAAF2 ACADVL DNAL1 TGFB1 IL33 NPHS1 ZAP70 SARS2 GNE RSPH9 GAA CFTR PNP CCR6 SLC27A5 CFAP298 CCR2 ICOS CCNO AHSA1 PIK3CG RAG1 PARP9 CRP TCIRG1 TLR2 DNAJB13 HMOX1 GFI1 NFKB2 ABCF1 ADA IL2RG MUC5B C3 CASP1 TNFRSF13C IFNA13 ALOX5 AHR SLC35A1 HIF1A IL18 WAS EGR1 CFAP300 DHPS BTK IL7R PARP1 CCL22 PRKCD MAPK14 IL21R MCIDAS DOCK8 SGCG RSPH4A SFTPD IL6ST GABPA IL1R2 ICAM1 GAS2L2 CSF2 DNAAF6 STK36 CEL RAG2 DNAI2 CR2 CD274 TTR SLC11A2 ARCN1 AIMP2 SMARCD2 CCL4 DECR1 IFNA1 DRC2 ODAD3 PIK3CD SRP54 DCLRE1C IFNGR1 MAPK1 SLC35C1 LRBA CXCL10 AMBP CXCL9 MPO TNFRSF1B ITGA4 NFE2L2 CRK CCDC40 ZBTB24 ODAD4 JAK3 CXCL2 MYDGF NLRP3 IL13 DNAAF1 CCL11 PTGS2 CARD11 CD40LG RANBP2 SELENON DRC1 CCL19 CD55 CASP8 MS4A1 CCL17 RSPH1 CCR9 CX3CL1 F2R MMP9 TNFSF12 IL5RA ODAD1 UNC119 IL2RB PTPRC SPP1 ACTA1 ACE ZMYND10 ROS1 OFD1 MIP CCL2 NSMCE3 IL9 SARS1 IL4 IKBKB SCGB1A1 OSTM1 LTBP3 DNAH5 CXCL1

Column: Table4.XLSX-Sheet1-Unnamed_13
Caption: Click here for additional data file
Genes (1026): GBA1 LDLR HLA-DQB1 WRAP53 CD40LG MPO TECPR2 CD1C ANKLE1 RSPH4A CYCS ABCA1 FCRL6 IKBKG PLAUR RAB9B S100A4 CTSG ODAD3 WAS SERPINA1 SELE LEPR NFE2L2 CCDC39 VEGFA DISP1 DEFB1 SCNN1B NOS3 CD1D RIF1 EEF1A1 MASP2 IVNS1ABP COL2A1 BAX HFE MARCO FCGR3A LRRC8A DNAH5 CXCL5 DPP4 KLF4 FOXP3 AP3B1 POLR1C CLCA4 TNF NHEJ1 VWF IL6R NHLH1 COPA PAX9 MTHFD1 PKD2 CD247 ELF4 CHI3L1 CANX NAGA ARG1 IL12B NRP1 IRF7 LOXL2 ATP4A CXCR2 ELMOD2 TTC14 TNFRSF13B IRF9 RAP1A DLD CST3 PRTN3 NLRP3 DNMT3B SEC22B OSM PKD1 FLNA HLA-C MUC5B CSF1 IL4 NSD2 TH CORO1A PTAFR HLA-DQA1 TRPV1 NR2F2 KPTN KRAS RPL4 DNAH7 FN1 IL12A TGFB3 SELL DCC ODAD1 IL22 CCN4 PAFAH1B1 HLA-B SLC26A11 DUOX1 EDN1 CXCL8 RAB1B EP300 PIH1D2 NEU1 IGF2 KLHDC7B FANCF USB1 SFTPD IL12RB1 SP140 CARD9 REN CD276 NKX2-5 NAMPT MMP1 TGFBR1 EGFR IRF8 COL3A1 WIPF1 LEMD3 COL4A5 SLC11A2 GZMA DUOX2 NOS1 CASP8 LAMA3 WDR26 LTBR CRIPTO PGM3 CCR3 POLA1 FCN1 TLR9 CXCR3 C1QBP HSPA8 FMO3 CCL18 CASP6 ACTB CACNA1C PINK1 SNCA MYH2 DPP9 PLOD1 TNFRSF11A OXT BRCA1 NFKBIA TCIRG1 IL2RG WDR19 CCL2 NHLRC1 RAB33B LIG4 RAB35 P2RX7 SMARCD2 IL21 IL1RAPL2 PI3 PANK2 RAC2 DRC4 CAMP CYP21A2 UNC119 CLEC1A TAF6 LGALS9 FERMT3 APOH HMGB1 EXOSC10 FLNC DSP RAB8A DNAAF11 GPT DNAI1 TP53 SERPINB1 VIM NCF4 CSPP1 VTN NBN NPPA DKC1 BCHE DEFB103B PLA2G6 NOS2 LY96 IGLL1 ADM DNAAF2 SHH TLR4 ATRIP MMP2 JAK1 ALOX5 SFTPB TRAF3 CCR2 ITGB2 ENPP2 C4A TBX1 MCIDAS CLEC7A TGFBI SAA4 VCP SRP19 BIRC3 JAK3 CCL22 PRF1 FURIN MRC1 ARCN1 HYDIN CASP1 SIX3 CCL19 FGF10 ARPC1B RAD51 XIAP AKT1 CYP2E1 PSMB8 SLC25A24 DDR2 IRAK4 ARF1 CXCL2 DRC2 IGFBP3 IGF2R CTNNB1 IDO1 TGFB2 UCP3 ATP11A GAA LRP12 RAB1A DNAAF1 FIP1L1 HTRA1 RNF125 CCL17 EGR1 IKZF1 IK FOXH1 SYK OMP CCL20 LY75 PTEN MED25 HSPA5 LYZ IL10 FER HLA-DRB1 CCR6 CSF2 VCAM1 IL4R QRSL1 CCL16 NOX4 PIK3CD CHD7 IL17A SPAG1 HPS1 ATN1 CFAP298 SLC35C1 KIF1A COL11A2 CCR7 MDM2 RARA TBX5 CLEC4E SMN1 HMOX1 IL7R WDR45 TNFRSF1A TENM2 PDGFRB TBX22 LCK TBC1D5 NFKB1 HPR PTCH1 DLAT MT-CYB ACP5 NIPBL BMX ATP13A2 IFITM3 CD1E MMP12 EGF SPECC1L TBK1 BLNK CDH1 SERPINE1 FOXF1 DNAAF19 EPRS1 ACADL NCF1 ENO1 NKX2-1 LOC102723407 CD81 IFNAR2 SNAPIN ICAM1 TP63 HIF1A ADAM33 SCGB1A1 NADK2 LRBA SMAD7 CREG1 AGTR1 CCL11 BRD4 CCR5 FA2H OXA1L PECAM1 ZNF627 GNPTAB LIF ITGB3 STX1A CASP3 CSF2RA DZIP1L F3 IL10RA PDHA1 STN1 FKTN CR1 CD86 TICAM1 MMP14 STAG2 SSB KCNIP1 ITK ICOSLG HGSNAT CCN2 SREBF1 NCKAP1L CITED2 PLAT EPHX1 RAG2 LAMP1 OCRL CSN1S1 PDGFA SLC17A5 KDM6A BMP6 RALGAPA1 CD80 OSTM1 LAMTOR2 MTHFS IFNA1 IL13RA2 LMAN1 ASAH1 FCGR2A NOD2 CD52 F2 CCL7 IFNG APBB1 ACE ACTC1 FHIT CLASP1 DRC1 PDE4A CXCL9 TLR3 AK2 SH2D1A CCL26 CCR8 GAS1 NSD1 ATM DDR1 CFH NEB C1QA CYBC1 ARMS2 DCTN4 SGSH ATP12A UQCRC1 CAT TCF3 S100A9 SMC1A PSEN1 SELPLG JUN FGF2 INPP5E IL9 MALT1 MMP8 GLI2 RANBP2 CD14 KNSTRN PLP1 TNFRSF13C GSTP1 SOD1 RHOA RAB7B BTK MDC1 TREM1 TFG HGF LPO TAC1 TGFB1 DNAAF3 ANXA2 EPM2A PPBP CRHBP CFP CD19 PML MUS81 C4BPA CRLF1 PPARG GAPDH NTRK1 PTCD3 CD55 SMAD4 FCN2 SPP1 CSF3 THY1 TERF1 ELP1 HDAC9 UBAC1 CCL21 PIK3C2A GNE HSPB1 TK2 TBCD FASLG TLR5 ICOS PKP1 HDAC2 GRHL3 RSPH9 DCLRE1C ANGPT2 BPIFA1 ITGAL APP CD69 TLR7 PLCB3 TNC NHP2 NECTIN1 MSH5 CLPTM1L EFL1 IL2 SERPINC1 G6PC3 BCL2 LONP1 IL18 IFT140 ZIC2 PKHD1 LMO2 PRL TXN S100A1 TNFSF13B H2AC18 CTLA4 SPECC1 MID1 NCS1 HLA-A CDH5 CXCR4 PMVK LEP CCL24 BSG F5 IL33R DNAI2 ARSD NFIX FAM13A CD209 CFI ADCY10 MUC5AC FCN3 PTPN11 PADI4 IL33 SERPINH1 CREBBP APOA1 CARD14 MMP7 MCL1 CCR4 FBLN5 ANG WDR1 KIAA0586 GNS DEFA1 STK32C HSPD1 IL36G PYCR1 RAB7A MS4A1 ACE2 RPGR CFHR2 SBDS COL1A2 IL7 PPARA DCTN1 FOXE1 P4HTM SPEF2 DNAH1 NEDD4 MAPK8 TF NPC2 SGCG AGT ZBTB24 RAG1 NTF3 FLOT1 SMAD3 SLC35A1 ITGA4 MSX1 LOX CD1B CHAT MED12 TLR6 ALB FOXN1 AR HDAC8 SLPI PMPCA IRAK3 TUBB TMPRSS2 ARID1B MAGT1 ILK CD34 VDAC1 HSPA2 FGFR1 NOP10 STAT6 MAPT DNAJC21 SFTPA1 PMM2 PLA2G1B CFTR PRKAR1B PLEK PHKA2 HAX1 PARP1 RAB5A ENTREP2 SETBP1 TIMP1 DEFB4A FCHO1 CIITA ADRB2 TREX1 CP TUBA1A KDM4C IL11 SPARC RFXANK CFB ALMS1 ZNHIT3 SIRT1 UNG MYD88 DUSP1 IL21R FGF8 ABCG1 MMP3 ELN MIF NOD1 BCL11A IFNA2 LBP NLRP12 GUSB COL4A6 PDE4B TNFSF12 VAPA PPP3CA ADAM17 PURA FAS AGER FGF21 TIMM8A FCGR3B LPAR1 SERPINF2 ACTA1 GBF1 VAX1 CAV1 MVK TMPPE TLR2 CD68 TAP2 CYP2D6 IL23A PDGFB CD8A MUC1 CGAS HP TFPI S100A12 PMS2 PRNP PLAU IL2RA BDNF IL17F TTR MBL2 PNP GSTM1 SCNN1G ASCL1 FKRP SAMD9 CYBB NGF BPI NFKB2 CARD11 IL6 PARN TLR10 SMPD1 IRF3 PTPRC B2M MAP3K7 SELENON KMT2A TRIM21 ACADVL PTX3 AQP5 CCDC40 OLR1 TLL1 PLG DNAAF5 SNAI1 CYP1A1 DHX30 HSPE1 POSTN HAVCR2 TAP1 CD40 CCR1 IGFBP5 YARS1 IL13 CR2 ICMT PEPD CARMIL2 NODAL APOE CHUK KRT10 SDC1 SH3KBP1 LGALS3 ORC6 AVP NPC1 TRPV4 SRP54 CPN1 IGHMBP2 CRP SLC11A1 SRC MYLK ITGB1 CMA1 STAR ODAD2 DHFR TNFSF11 DNAH11 CD274 TBC1D24 RIGI TRAF6 RAC1 CDCA7L TAF1 NSMCE3 TBX4 UMPS HAVCR1 CDC42 SOD2 PROCR CHPT1 IL3 AFF4 STAT3 DLL1 PIGR ELANE IFNGR1 IL1B PRKCD TINF2 THBS1 A2M GALC DHPS RAB6A TIRAP TNNT2 SMAD2 ACKR3 THPO G6PD LACTB HARS1 ORAI1 IL5 RSPH3 EMG1 YWHAE CPLANE1 KRT18 IRF5 ANXA5 CCL3 COL1A1 SRPRA CFAP298-TCP10L F9 IFIH1 SIGLEC5 MYH7 C4B DNAH8 CD27 VDR JAGN1 G3BP1 SPPL2C MAPK3 GATA4 LAMC2 CLCN6 TTC7A CALCA HIC1 SETD2 FGF7 GATA6 AICDA HSPG2 SOD3 FCAR CYP19A1 CDH2 EXTL3 MMP9 PIGN KCNJ6 MT-ND1 MYH6 MED1 ITGAM TNNI3 NPPB CXCL10 SERPINA3 S100A8 CD79B FGFR3 MSH2 BMP4 TNFRSF8 MECP2 CCL5 NLRC4 GSTT1 CD3E ASZ1 KMT2D IL16 RELA CYBA DYNC2H1 IL1R1 HRH2 EFEMP2 ADA CD1A CXCL1 RPS27A RASGRP1 DOCK8 STING1 TNFRSF1B CSF2RB ZAP70 CD70 LTBP3 RNASE3 CSF3R PPIG IL2RB BLM RYR1 GREM1 C5 KITLG CD3D IL1RN CREB1 B3GALT4 UNC5C GSN WDR91 GZMB HLA-DPB1 C5AR1 CD4 CXCL12 FBN1 LAMB3 PIK3R1 RSPH1 TOLLIP TBX20 UBB IKBKB OFD1 ANK2 IL17RA CD248 DNTT TMPRSS13 STIM1 CCL4 CD79A GLB1 RPL22 RAD21 LTF C3 IFNB1 MTM1 SP110 PLCG2 SFTPA2 TSLP CDON LTA CCND1 MB VPS29 PDCD1 STAT5B ALG14 PTGS2 TGIF1 STAT1 MAN2B1 MAPK1 NAGLU ABCA3 SLC6A3 NCF2 INS IL15 BEAN1 ADK ZMYND10 NME4 THBD C2 GJA1 IL1A SFTPC MAPK14 TTN SLC26A2 CTSB HBG2 CYLD CD38 LCN2 SOCS3 IRAK1 TERT DOP1A IGF1 EPG5 ABCB1 IL13RA1 MAP2 TYK2 GRP DNAL1 SCNN1A CXCR1 GFI1 CCNO TLR1 CTSD IRF6 RPSA PDHB CFAP410 IGH RNF168 DNAAF4 ABCB7 AGTR2 RTEL1

Column: Table6.XLSX-HubbaTable-Title_Exploring_the_Mechanism_of_Feilike_Mixture_in_the_Treatment_of_Pneumonia_Based_on_Network_Pharmacology_and_Experimental_Verification_Authors_Junqin_Peng_et_al
Caption: Click here for additional data file
Genes (109): ICAM1 FGF2 PLOD1 IL6 CYP2E1 IKBKB MMP3 ARF1 ADRB2 EGFR DHFR HMGB1 MAPK14 SMAD3 SELE CFTR APOE CXCR4 MTHFD1 CTNNB1 VEGFA SREBF1 TRPV1 PDHB MCL1 IL1R2 BCL2 F2 HMOX1 COL3A1 MAPK3 GPT CTSB PDHA1 YARS1 TNF SOD1 CAT REN HGF ABCA1 HARS1 BCHE CASP1 PLAU ALOX5 AGTR1 NOS1 PPARG PARP1 CASP3 GSTP1 MMP1 HIF1A EPHX1 THBD MAPK8 SERPINA1 AKT1 AR CTLA4 GJA1 APOA1 ADCY10 COL1A1 PNP PTGS2 TF SRC MAPK1 CCL2 KRAS UCP3 PIK3CG CD80 TP53 GSTM1 NOS3 PLAT MPO PDE4A CTSD CYP1A1 FGFR3 IFNG COL2A1 ITGB1 EDN1 ITGB3 ABCB1 DPP4 JUN IL2 EGF SIRT1 MMP12 GAPDH ALB PPARA MMP9 CCL16 NOS2 G6PD IL10 F3 VCAM1 APP CCND1 NTRK1

Column: Table5.XLSX-Sheet1_3_default_node-Unnamed_8; Table5.XLSX-Sheet1_3_default_node-Unnamed_16
Caption: Click here for additional data file
Genes (81): NOS1 CYP1B1 PLAU ADRB1 ABCG5 DHCR24 PDE4A COL2A1 AKT1 MAPK3 IFNG CCL16 HIF1A PPARA AKR1B1 EGFR HGF CXCL8 JUN MMP9 SOD1 ECE1 ADRB2 ICAM1 NR3C2 TYR F2 ALB CFTR MPO MCL1 PLAT NTRK1 CYP2B6 IL10 CYP3A4 ABCB1 MAPK8 ADH1A TP53 SELE NOS3 CASP3 PPARG CCND1 ABCA1 IL1R2 F3 TNF NPTXR EGF CYP2A6 ITGB1 CXCR4 ABCG8 POR G6PD DHFR MMP1 PTGS2 CAT MAPK14 VCAM1 APOE CD80 SREBF1 DECR1 IL2 NOS2 BCL2 CHRM3 AR ALDH3A1 CYP1A1 BCHE SIRT1 NR1I2 ALDH2 SMAD3 AGTR1 GSTP1

Column: Table3.XLSX-Sheet1-Title_Exploring_the_Mechanism_of_Feilike_Mixture_in_the_Treatment_of_Pneumonia_Based_on_Network_Pharmacology_and_Experimental_Verification_Authors_Junqin_Peng_et_al
Caption: Click here for additional data file
Genes (468): GNMT FFAR1 BCL2 NQO1 GSTM1 GABRA1 NR1I2 ADCY3 GALT ADRA1D ADH7 MAOA PON1 NR3C1 PDHX CCND1 GPHN HAL KCNK3 ACOX1 SLC16A7 LMX1B PHOSPHO1 PPARGC1A PARP3 UCP1 COX5A SIRT5 CPT1B CD80 PC GRIK2 PLA2G2A PTGS1 IARS2 AMD1 OTC ALDH4A1 MMP9 DHFR TOP1 TPI1 GSTA5 GRIN2A HMGCS2 PARP1 GSTA2 ALDH3A1 MPI RPA1 UPP1 GABRB3 FGFR3 CTH GOT1 AKR1B1 PLAU TRPV3 SLC25A13 PYGL PRDX2 HAO1 LCMT1 GART NOS3 DECR1 C8G GALK1 GARS1 ALDH3B1 NDUFS8 ATP2C1 ELAC2 ABCA1 ADIPOQ ATP5F1A ALDH3B2 HMGCS1 CDC25B TAS2R30 ABCB11 GCAT PFKFB1 AOC2 ACACA OAZ1 ADCY4 AGTR1 GLUD1 TAS2R38 HARS2 PIPOX ADH1B CDK4 TAS2R20 CHRM5 CYP1A1 UROD ME1 PPARA ABCB1 GATM CHRM1 CALM3 NDUFS2 CYP1A2 SRC CALM1 DRD1 TYR NDUFV1 PPIH GFOD1 CHRM3 PKM EGFR DHODH GSTM2 PNLIP GLUD2 ICAM1 MMP1 SLC2A2 CYB5R4 ANGPTL4 SHMT2 ADRA1B GRIA2 CDO1 TST HIF1A NDUFV2 CA3 CXCR4 CHRNA7 ACAT1 FGF1 GLRA3 LAP3 NPL FKBP1A PFKFB4 S1PR2 PYCR2 CYP2E1 SIRT3 DDAH1 CYP3A4 F7 RAB9A GABRA3 PKIA HSD17B1 HIBCH TBXAS1 MECR SMAD3 AR ALDH3A2 GLO1 DRD2 GLB1 SLCO1B1 JUN PAFAH1B3 PPP1CC GABRA5 HSP90AB1 HGF ACHE PARP2 UGT1A6 ARF1 ADRA2A HPN UGT1A7 ALOX15B ADRA2B SULT1E1 TNF UPP2 PLAT ALB BHMT HPRT1 CRPPA SHMT1 MMACHC ACADM GMDS MAT2A EPHX2 MDH2 RRM1 CMBL RPA3 PDE3A AFG3L2 UGT1A8 CYP3A5 GSTP1 PDF CYP2B6 MPST CPT1C UGT1A1 ADH1C SLC16A6 SERBP1 NOS1 LTA4H GLRA1 TF PSMB3 ADRB1 INSR ADCY1 SCN5A PHYKPL TXNRD1 CA1 RNF40 CES1 RUNX2 PDE4A TOP2A ELAC1 ITGB1 PTGER3 ITGA2B IL1R2 REN MYL6B IFNG ACADS CELA1 ALOX5 CASK EGF ENOPH1 STK17B UCP3 GNPDA1 MAPK3 APP GATB ADCY5 IL10 ADRB2 GCG PDHA1 PTPN3 ALDH2 TOP2B CKM ME3 PTER PLPBP LDHB METAP2 DHCR24 YARS2 CFTR IDH1 WARS2 NR0B2 NOS2 CHRNA2 GSTA3 SOD1 ALDH1A1 GM2A CHRM4 GPT2 FABP4 BCHE PAEP HSP90AA1 ACO2 CTRB1 GALE G6PD CDK7 OPRM1 NPY1R GABRA2 ALDH1B1 UROC1 FFAR2 GPI ABCG8 TRPA1 SLC25A10 SIRT1 PDHA2 IDI2 CYP1B1 F10 GAMT F2 FADS2 MCL1 CACNA2D1 GSTA1 CASP1 TRPM8 UCP2 SLC36A1 RPA4 ECE1 F3 CALCR PNP OAZ2 CES2 ABCG5 KRAS GSR PPIA PIK3CG KYNU COL1A1 LPL HSD3B2 EDN1 POR PRXL2B ANXA1 ACADSB ADRA2C PLOD1 HMGB1 GOT2 ARF6 CYP7A1 PNMT CPT1A IDI1 ALDH1A3 OPRD1 PTGS2 PLA2G2E CASP3 ADH1A PYCR1 CHRM2 FOLH1 EPHX4 ALDH9A1 VCAM1 DCXR SLC6A2 CDK2 SREBF2 COL2A1 NDUFS3 GAPDH MAOB CYP2C8 ODC1 ALAD YARS1 APOE PSMA1 RGS6 MMP12 NDUFS1 PRSS3 GSTM4 ADCY9 ALOX15 ATF3 HCK PPARG ADCY8 UGT1A10 ADH6 MMUT CYP2A6 AOC3 ADRA1A SPR SREBF1 UCK2 BHMT2 ABAT ME2 ADSS2 NTRK1 TP53 AKT1 CALM2 ASL GRIN3A RHOB GFOD2 ACSL4 SDC4 AICDA ADH4 BCO1 GLRA2 HSD17B8 TAS2R14 GNAT1 TRPV1 CAT PIM1 TPO EDNRA CCL16 ESR1 CXCL8 RPA2 ECI1 SELE TKFC KDR MAPK14 PGLS COL3A1 CA2 ADCY6 CAD EPHX3 GABRA6 ADCY2 CBS PSMB6 GLYATL1 FARSB P4HA2 ADCY7 ITGB3 PSMA6 MTHFD1 CHKB IL2 MTHFD2 DDAH2 CTNNB1 SI MPO CA13 PPIF OAT ADSS1 APOA1 ATP5F1B MAT1A HADHB UGT1A3 DUSP23 ALPL GSK3B KCNH2 ACO1 MAPK8 ADCY10 EPHX1 PYGM AMY2A GCLM FDXR NTHL1 ALPP NR3C2 KCNMA1

Column: Table3.XLSX-Sheet1-Unnamed_1
Caption: Click here for additional data file
Genes (132): BCHE ACO1 PPARA CA2 ADIPOQ FFAR2 TAS2R30 ALB MMP2 NOS1 BCO1 IL10 CHRM3 UGT1A8 ICAM1 HCK UCP2 SDC4 PTGS2 CYP1B1 TYR ATF3 PPARG SLCO1B1 UGT1A3 CYP1A2 ABCA1 ABCB11 PTPN3 ESR1 TP53 MAOA CES2 MAOB ALOX15 ALPP SREBF1 ACO2 FFAR1 UCP3 APP SIRT5 UGT1A1 LPL ALDH1B1 SREBF2 NPY1R ALDH3B2 AOC2 SLC2A2 ADH7 TRPM8 ADH4 CFTR CYP1A1 PPARGC1A DHCR24 AOC3 CA1 CYP7A1 UGT1A7 NR3C1 SIRT3 PNLIP TNF TPO ADH1A UGT1A6 ABCG5 ALDH1A3 CASP3 UCP1 RUNX2 MMP9 ACSL4 TRPV3 NOS2 APOA1 DHFR ALOX15B ALDH3A1 CYP2A6 STK17B NOS3 SI MPO ALDH3B1 EDN1 FABP4 ADH6 ADH1B UGT1A10 TAS2R14 ALDH1A1 PIM1 HIF1A PTGS1 CASP1 CYP2C8 CCL16 NR0B2 S1PR2 APOE MCL1 KCNK3 CXCR4 CXCL8 ANGPTL4 HIBCH SIRT1 CCND1 MMP1 ATP5F1B TAS2R38 ALDH2 CYP2E1 CYP2B6 AR ABCG8 RGS6 FADS2 GCG CYP3A4 ALDH3A2 HMGB1 NR1I2 AKT1 SMAD3 TAS2R20 CYP3A5 TRPA1 HSD3B2

Column: Table3.XLSX-Sheet1-Unnamed_18
Caption: Click here for additional data file
Genes (313): AFG3L2 HAO1 ABCB1 AICDA SLC36A1 PLAU F3 ADRB1 TF CASK GM2A PAEP ENOPH1 NDUFV1 PLAT NDUFV2 PLA2G2E SULT1E1 ADH1B UCK2 PYCR1 CHRM5 EGF ALPL DHODH PPIF GOT1 CYP1A2 GCAT GLUD2 ALDH9A1 GABRA5 GOT2 GALK1 FGFR3 MPST GABRA3 CCND1 LAP3 INSR HGF MMUT ACO2 ODC1 CBS PSMB6 NTRK1 SRC ALDH2 CELA1 ACADM KYNU ALDH1B1 KCNH2 BCL2 HIF1A GABRA2 GART CDK4 GATB GRIA2 CTNNB1 FKBP1A REN HSD3B2 GSTA1 PPIH ACOX1 CA13 COX5A MAT1A F2 TOP1 ADRA1B IARS2 GRIK2 PTER PC GLRA2 ADH4 RRM1 PRSS3 SCN5A FDXR CHKB OTC TNF PLA2G2A BHMT HAL TKFC NDUFS1 SELE OAT PTGER3 GSTM2 PDHX ARF6 SLC16A6 HADHB ADRA2C LCMT1 CA1 OPRM1 COL3A1 ADRA1A ME2 NOS3 HSD17B1 GPHN YARS2 ASL PYCR2 GNMT MTHFD1 NDUFS3 GLO1 GSK3B PNP SOD1 SLC6A2 ADRA2A FARSB ITGA2B EGFR P4HA2 SPR TBXAS1 GAPDH CHRM3 ME3 DRD1 GLB1 PKIA POR COL1A1 CALCR CDC25B CHRM1 MAOB ABAT PDE4A ADSS1 CAD COL2A1 PKM NPL CDK2 GRIN2A CD80 GABRA1 ADH7 ITGB3 PGLS GABRB3 GSTA3 BHMT2 OPRD1 MAPK14 IDH1 GSTP1 DECR1 GAMT KCNMA1 VCAM1 ADRA2B NTHL1 ALAD GSTM1 MAT2A FGF1 CES1 CYB5R4 PPP1CC CTH PTGS2 GLUD1 SLC25A10 MPI PHYKPL MAPK8 AKR1B1 MMP12 PYGM RAB9A RNF40 GATM PNMT CHRM4 CACNA2D1 CRPPA ACADS MMACHC ITGB1 PSMA6 PRDX2 NDUFS2 TST SLC25A13 GARS1 DRD2 CYP2B6 MAPK3 IL2 SHMT2 UROC1 GLRA1 MYL6B CTRB1 EDNRA LMX1B ADRB2 NOS1 FOLH1 GRIN3A CDO1 ECE1 NDUFS8 UROD DUSP23 AMD1 ATP2C1 ACADSB MTHFD2 PYGL ME1 ECI1 AMY2A GSTA5 MPO ALOX5 JUN SERBP1 CMBL GABRA6 PFKFB4 C8G F10 ADRA1D PPIA GSTA2 PRXL2B ACHE DDAH1 ACACA PDF HPRT1 ALDH4A1 CES2 TXNRD1 CA3 GSTM4 CHRNA7 DCXR PIK3CG KRAS PLOD1 AGTR1 PSMB3 LDHB PHOSPHO1 PDE3A CHRM2 PAFAH1B3 TRPV1 DDAH2 CKM PFKFB1 ANXA1 PLPBP ATP5F1A NQO1 SHMT1 ADH1C GSR GLRA3 GCLM MECR ARF1 MTR G6PD WARS2 METAP2 NR3C2 PIPOX HPN GALE TPI1 GPI PON1 SLC16A7 GNAT1 GMDS MDH2 AR GNPDA1 CA2 RHOB CAT F7 KDR NOS2 CHRNA2 IL1R2 GALT GLYATL1 LTA4H GPT2 PSMA1 CDK7 HSD17B8 MAOA IFNG
